Paper: PMC11621678
Gene lists read by software from the paper's tables and supplementary files (Rummagene). Names were converted to human gene symbols, whatever the organism studied; row order is not kept.

Column: 42004_2024_1326_MOESM1_ESM.pdf-10-P1
Genes (14): BBS9 C12orf57 C2 C3 C4A C5 C6 C7 C9 F2 F3 PLAC8 PSMD1 SUPT20H

Column: 42004_2024_1326_MOESM1_ESM.pdf-14-Atom
Genes (7): C2 C3 C5 C6 C7 C9 PSMD1

Column: 42004_2024_1326_MOESM1_ESM.pdf-14-Atom_1
Genes (7): C12orf57 C2 C4A C5 C6 C7 C9

Column: 42004_2024_1326_MOESM1_ESM.pdf-14-Atom_2
Genes (7): C12orf57 C2 C3 C4A C5 C6 C9

Column: 42004_2024_1326_MOESM1_ESM.pdf-15-C1
Genes (5): C12orf57 C2 C4A C5 C6

Column: 42004_2024_1326_MOESM1_ESM.pdf-15-C2
Genes (5): C12orf57 C3 C4A C6 C9
